Gene lists read by software from the paper's tables and supplementary files (Rummagene). Names were converted to human gene symbols, whatever the organism studied; row order is not kept.

Genes (29): A2ML1 ABO CD14 CPT1A CX3CR1 FBXO11 FCGR2A FNDC1 FUT2 IFNG IL10 IL1A IL1B IL6 MBL2 MUC2 MUC5AC MUC5B SCN1B SERPINE1 SFTPA1 SFTPD SLC11A1 SMAD2 SMAD4 TGFB1 TLR2 TLR4 TNF
Column: fgene-11-00313.nxml--Gene
Caption: processes including (1) the development of the middle ear cleft and the Eustachian tube, (**2**)  Most common loci associated with otitis media in human studiesA2ML1ABOCD14CPT1ACX3CR1FBXO11FCGR2AFNDC1FUT2IFNGIL10IL1AIL1BIL6MBL2mDNAMUC2MUC5ACMUC5BPAI1SCN1BSFTPA1SFTPDSLC11A1SMAD2SMAD4TGFB1TLR2TLR4TNFA

Paper: PMC7191070
